Paper: PMC4415792
Source: Rummagene, which extracts columns of genes from supplementary tables. Genes are given as human symbols even where the study used another organism, and not in the table's order.

Column: pone.0122983.s011.docx-0-Symbol
Caption: well known to be associated with cancer progression, self-renewal and drug resistance (Fig 7E, S8–**S11**)  Normalized microarray data of the receptors of cytokines.Table showing 8 probes of receptors of cytokines extracted from normalized microarray data of CD34+CD38- double-selected TF-1a cells treated as indicated.(DOCX)  Click here for additional data file
Genes (8): CCR3, CCR4, CCRL2, CX3CR1, CCR1, CXCR5, CCR7, CCR9

Column: pone.0122983.s009.docx-0-Symbol
Caption: Normalized microarray data of Laminins.Table showing the averaged values of 24 probes of Laminins.(DOCX)  Click here for additional data file
Genes (12): LAMC1, LAMC3, LAMB3, LAMC2, LAMA3, LAMB2, LAMB1, LAMA5, LAMA1, LAMA4, LAMA2, LAMB4

Column: pone.0122983.s010.docx-0-Symbol
Caption: Normalized microarray data of cytokines.Table showing the averaged values of 8 probes of cytokines.(DOCX)  Click here for additional data file
Genes (6): CCL2, CXCL5, CCL5, CXCL16, CCL23, CXCL2

Column: pone.0122983.s008.docx-0-Symbol
Caption: well known to be associated with cancer progression, self-renewal and drug resistance (Fig 7E, **S8**)  Normalized microarray data of Integrins.Table showing the averaged values of 46 probes of Integrin members.(DOCX)  Click here for additional data file
Genes (26): ITGA11, ITGAX, ITGA7, ITGAE, ITGA8, ITGB5, ITGA6, ITGA2, ITGA4, ITGAL, ITGB4, ITGB6, ITGA3, ITGB3, ITGA9, ITGA5, ITGAM, ITGB2, ITGAD, ITGA10, ITGB7, ITGA2B, ITGAV, ITGA1, ITGB8, ITGB1

Column: pone.0122983.s004.docx-0-IGLL1
Caption: resistant cell lines, as shown in a heatmap of supervised gene clustering (Fig 3C; **S4**)  220 downregulated genes in response to D9 in sensitive cell lines but not in resistant cell lines.(DOCX)  Click here for additional data file
Genes (142): MMP25, CD34, RALGPS2, ZNF100, ADGRV1, GAP43, SOX8, NAALADL2, PNMA6A, MT1M, KLHL35, BLK, EPS8L2, ZNF232, CSF3R, CALCB, DNAJB12, CHMP6, BMP2, LAMC2, P2RY2, CPLX1, ST6GAL2, ADAM32, EBF3, LIMS2, CDRT15L2, HOXA10, CCNA1, NUDT19, ZNF783, RPL29, PIGN, SUPT3H, OR4M2, CUEDC1, ANKHD1-EIF4EBP3, ZNG1F, CR1, JMJD4, TSSK4, KDM4A, CEP97, PRICKLE1, SETD7, TIMM17A, GNL3, OR5T2, ST8SIA1, KPRP, GHSR, CCDC85A, CD86, H4C1, PLGLB1, GATA2, SERPINA7, SLC25A34, MFNG, COLEC11, OR51F1, IFNL3, TNF, FXYD4, EPO, SLC18A2, PLA2G3, DOCK7, INHBE, ZNF568, ALDH1B1, CPTP, PPIL3, VWA5B1, FITM1, PLXNA1, OR5M8, RGPD1, APOD, SRCIN1, LST1, PTH, PPAN-P2RY11, BCAS4, SPTBN1, ANKRD18A, IL26, RETREG3, CACNB2, SPINK9, ATP5ME, MVB12B, PEX2, KCNJ14, SPRR2B, ZNF541, GLP2R, ASCC3, H3C4, ALDH7A1, SSX7, ID1, STATH, H2BC9, ELP1, GSDMC, FOSB, POGLUT1, AVPR1B, HYDIN, GNA12, OR2T5, NACC2, AP1G2, CLDN15, SH2D5, COL15A1, NR3C2, GABRE, HPDL, LTB, ALG11, OR7D2, CHRDL1, RASSF10, AMY1A, PNMA3, FAM184A, FGF14, SETD2, FAM163B, CLEC12A, SEMA4G, WNT11, AXL, FIGLA, SPZ1, MDK, THBD, CEP63, IL9, PTPDC1

Column: pone.0122983.s001.docx-0-Gene
Caption: and Kapa SyBr Fast qPCR Kit (Kapa Biosystems), respectively. Primer sequences are listed in **S1 Table**  qRT-PCR primers. Table showing the primer sequences from 5’to 3’.(DOCX)  Click here for additional data file
Genes (29): ITGA6, ITGB4, CD44, MMP2, LAMB3, ITGA3, ITGB5, CCL5, ITGAX, ECM1, PECAM1, CCL23, LAMA3, ITGA11, TGFBI, COL9A2, MMP9, ITGB3, COL24A1, TGFBR2, ITGA5, ICAM1, CDH1, ITGAM, FN1, COL2A1, COL7A1, BCL2L11, VCAN

Column: pone.0122983.s005.docx-0-SPHK1
Caption: lines, as shown in a heatmap of supervised gene clustering (Fig 3C; S4 and **S5**)  327 upregulated genes in response to D9 in sensitive cell lines but not in resistant cell lines.Three sensitive (MOLM-14, MV4-11 and TF-1) and three resistant cell lines (Mono-Mac-1, KG-1a and THP-1) were treated with D9 at 1 or 5 μM for 48 hours. Total RNA was isolated for microarray and SAM analysis. S4–S5 Tables showing 220 genes were down-regulated and 327 genes were up-regulated upon D9 treatment in sensitive cells relative to resistant cells using 10% false discovery rate (FDR) cut-off.(DOCX)  Click here for additional data file
Genes (212): CMPK1, GJB2, SP4, PPP1R1C, SLC44A3, SORCS2, TIFAB, PLAGL1, KEAP1, PLGLB2, EDEM1, MAPK10, TEX15, NBR1, CCNE2, CD47, MAGEB4, SAXO6, MATN2, CRABP1, FAM135A, VEGFB, NPVF, APOL3, DEPDC5, UGGT1, CSAG3, CSRNP2, SHC2, TJP2, CAPZA1, BACE1, RNF144A, CA1, FAM76B, TNRC18, BOLA3, HSD11B1, KCNC3, LPIN1, CAMK4, ISG20, LARP6, PRUNE2, MINPP1, AOAH, CACNA1F, CAMK1D, TMEM255A, NWD2, NRARP, ZNF345, CAPN5, SP110, DMTF1, IFNA5, MRGPRF, L3MBTL3, MYH14, NAP1L1, SLIT3, PHTF2, TMEM92, HLA-DOB, PCDHB7, TRIM13, OR7D4, AKAP11, PCDHA4, DUOX2, FBXL3, KMT2E, EFCAB6, INPP5F, HACD2, CD302, ADCYAP1, ZP1, OAT, SMN1, G2E3, LCE1E, LRRC3B, TLCD3B, SEC24A, MID1, SAMSN1, RAB40AL, SHTN1, ANKRD34B, CYP2W1, SERP2, ARFGAP3, KRT35, TNRC6B, SYNE1, TUFT1, CASP8AP2, TREX2, IDS, RPS8, RTP4, CALML4, ADGRE3, SNAP25, CCDC83, CD5, KHDC4, ADAM19, ATP13A5, SOCS4, GSAP, CPQ, IFIT3, ZNF713, SLCO1A2, MAGEA8, RHOBTB1, MMUT, CD40, MCHR2, CCNG2, CD209, RBM46, ANKLE2, EVX2, PEBP4, RNASEL, RASA1, FCN2, TSC22D2, NPTX2, RAP2C, SPINK13, EFNB3, METTL1, CCR6, TRIM71, ALDOB, USP21, RASL11B, TMX3, WWOX, ID2, OR7A5, NDRG2, SELL, LRRC70, SP3, CLDND1, NRF1, CHKA, HAUS5, CLEC7A, EYA4, CLEC10A, NUDT21, AADACL2, FRAS1, CREB5, CLIC6, MS4A7, IGFBP6, BRAP, RNF213, MOGAT2, AKT3, HSPA12A, GRIP2, SGPP2, YPEL1, CASZ1, ARHGAP28, PSMB9, RNASE4, PRAMEF10, RPP30, COMP, HOXA9, DR1, TOR1AIP1, DNAJB4, BRF1, STK26, PMAIP1, CYP26B1, OR1L6, ABCB1, CGB1, OCLN, TKTL1, BACH1, CSAG2, SPIN4, COPB1, SATB1, CXCR5, NBPF12, ROPN1, SIGLEC10, MAMLD1, AIRE, MYH6, BUB3, YPEL3, MX1, SLC7A14, SRGAP3, GJB3, IL4I1, MAN1A1, DEUP1
